Paper: PMC9302432
Gene lists read by software from the paper's tables and supplementary files (Rummagene). Names were converted to human gene symbols, whatever the organism studied; row order is not kept.

Column: peerj-10-13737-s009.xlsx-Sheet1-Intersection_Targets
Caption: Comparison of the intersection targets with differentially expressed genes in the TCGA Liver Cancer Dataset  Click here for additional data file
Genes (228): SCD, MDM2, CYP2C8, PTPN11, ABCC1, GRB2, TERT, IKBKB, GSTA1, MT1A, HNF1A, NR1H2, MAPK8, FOS, ACE, KDR, CCNB2, BCL2L1, CA2, ALDH2, BRAF, FABP5, TGM3, FHIT, KIT, EPHX1, VCAM1, TLR4, CCNB1, ANXA5, SOD2, PTK2, HMOX1, IL6, PDGFRB, CREBBP, ABCB1, MET, HRAS, ICAM1, AKT1, BIRC5, KEAP1, FGFR1, CBR1, CYCS, MMP2, GAPDH, TGFBR1, TOP2A, ACTB, HSP90AA1, STAT1, HERC5, RASSF1, BAX, TK1, ACAT1, NR1H4, RAF1, ADRA1A, CASP3, CYP1A2, HSPA6, TNFRSF10A, ABO, GSK3B, SLC26A6, LPA, GSTM1, TGFBR2, HIF1A, BCL2, CDC25A, CCND1, PTEN, FABP1, APEX1, PDGFRA, MAP2K1, PIK3R1, PRKCA, HK2, IGF2, CCNA2, ACACA, RB1, CASP7, ATM, RAC1, NQO1, HNF4A, COMT, HGF, FDFT1, EGFR, CAV1, JUN, RXRA, CEBPB, TH, PTGS2, IL2, MAPK3, IGF1R, CDK6, PYGL, CETP, EGF, ADH1C, PRKCB, CYP1A1, AKR1B10, ARG1, RND3, TYMS, HGFAC, TGFB1, PRDX6, CDKN2A, MMP9, CASP9, TLR9, AKT2, CRP, CYP17A1, MCL1, ST6GAL1, PIK3CB, MAPT, IL10, XIAP, GSTP1, GSTO1, AURKA, CCL5, NEK2, CDC45, PCK1, AURKB, CLEC4M, RARB, F2, CDK4, KIF11, IL1B, PGF, G6PD, TYMP, TGFB2, E2F2, IGF1, ELK1, CDK2, CYP2E1, SPP1, ENPP2, FLT1, GLUL, RHOA, UMPS, NFKBIA, JAK1, HSPB1, CDKN1A, GSTM2, ALB, E2F1, ERBB2, MYC, BHMT, OGG1, ATF6, RPS6KA3, APRT, ERBB3, PTK2B, HSPA5, PARP1, NOS2, MAPK1, SREBF1, VEGFA, PFKFB1, AKR1C2, NFE2L2, PIK3CG, TP53, TNKS, ABCG2, STAT3, MME, LDHA, PPARG, TNF, MMP7, TLR7, CTSD, MAPK14, CDC25C, AR, CCNA1, HDAC1, MMP1, ESR1, PIK3CA, DDIT3, HMGCR, CASP8, CCL2, ALDH3A1, PLAU, PGD, SERPINA1, MPO, RARA, CD81, CDK1, NR0B2, PLK1, ADH4, IFNB1, ADRA2B, GPT, APCS, CCNE1, SRC, CXCR1
